Paper: PMC11927619
Source: Rummagene, which extracts columns of genes from supplementary tables. Genes are given as human symbols even where the study used another organism, and not in the table's order.

Column: sciadv.adi9885_sm.pdf-1-Gene_name
Genes (20): APEX1 CASP2 CD47 CLSTN1 DNA2 EZH1 FEN1 ICAM2 KAT2A MAVS MDC1 NOD1 PACC1 PRKCE RAD50 SIRT1 TIMELESS TOPBP1 UNG XRCC6
